Paper: PMC12868285
Source: Rummagene, which extracts columns of genes from supplementary tables. Genes are given as human symbols even where the study used another organism, and not in the table's order.

Column: fphar-16-1747574.nxml-TABLE_2-Compound
Genes (7): AKT1, MAPK10, MAPK8, MAPK1, AKT2, AKT3, MAPK9
